Gene lists read by software from the paper's tables and supplementary files (Rummagene). Names were converted to human gene symbols, whatever the organism studied; row order is not kept.

Genes (184): ABHD11, ACER1, ACO1, ACTN4, ADAM7, ADGRG3, AGAP1, AHI1, ALG10, ALPK2, ANKRD16, ANOS1, APBA1, APOA4, APOL3, BANF1, BIRC5, CACNG5, CAPNS1, CCNE2, CDADC1, CDK10, CHAC1, CHMP4A, CLDND1, CMA1, CNGB3, CPNE2, CPSF4, CPT2, CUX1, DCTN1, DCTN4, DDX47, DEFA3, DHX34, DKK3, DNAAF1, DNAJC1, DUOXA1, ECE1, EDA, EGR4, EI24, ENO2, ENTPD1, EPN1, ETV3, FBXO31, FBXO7, FFAR3, FGFR4, FOXN3, FXYD5, GABRR3, GCG, GFOD2, GGT7, GJA4, GJA5, GNGT2, GOSR1, GPR84, GRB2, HBE1, HBS1L, HDAC8, HECW2, HOXA11, HSPB2, HSPB8, HYAL4, IGSF8, INSL5, KCNJ13, KIAA0513, KIAA1958, KIAA2013, KLF4, KRT3, LAIR1, LAMB1, LDAF1, LGALS9, LIN7A, LOXL3, LPIN3, LRIG1, LRP12, LRRC19, LRRC32, LUZP1, MAMDC4, MCFD2, MDH1, MEOX2, MFSD2A, MITD1, MLLT1, MRPL45, MRPS10, MUS81, NAA35, NBPF11, NCAPD3, NCOR2, NEK6, NET1, NKG7, NLRP14, NOD1, NPR2, NRBF2, NRIP2, P3H1, PADI1, PADI2, PANK4, PAQR8, PBX1, PCBP2, PCDHGA1, PDZK1, PHC2, PHTF1, PIAS1, PLXNB2, PPP4R3A, PRDX6, PRKAA1, PRR4, RCN3, RNF19A, RTL9, SALL3, SCAMP2, SERF1A, SHQ1, SHTN1, SIX1, SKAP2, SNAI1, SORBS3, SORCS2, SOX18, SPAG6, SRRM4, SUZ12, TBX19, TBX4, TECR, TEKT4, TGM3, THUMPD3, TINCR, TMEM100, TMEM169, TNS3, TNS4, TRIM25, TRIM38, TRIM55, TSPAN1, UCP2, UGGT2, ULK3, VAMP2, WDR17, WDR6, XCR1, ZBED3, ZBTB11, ZDHHC3, ZKSCAN1, ZNF236, ZNF264, ZNF507, ZNF565, ZNF570, ZNF646, ZNF770, ZNF780A, ZNF84, ZSWIM4
Column: pone.0085784.s001.xlsx-Sheet1-Gene_Symbol
Caption: **Table S1**  Full lists of the differentially expressed genes between RA vs. NT samples. The symbol name, D score and the expression fold change were provided.(XLSX)  Click here for additional data file

Genes (229): ABCG1, ABI1, ACO1, ADORA3, ANAPC13, AOC3, APOL3, AQP7, ARHGEF2, ARRB2, ASXL2, BACE2, BAG3, BCAR3, BCL3, BDKRB2, BIN3, BIRC5, CCDC14, CCDC81, CCN4, CCSER2, CD209, CD68, CDH1, CHIC2, CHST12, CLCN7, CLDND1, CLIP4, CLPTM1, COMMD4, CPT2, CRHR1, CRTC2, CTR9, CUX1, CXCL2, CYB561A3, DDX24, DHX34, DIAPH1, DNAJB2, DPF2, DPM2, DRD4, ECE1, ECHDC2, EDEM1, ELF4, ELMO1, ELOVL1, EMC6, EMG1, EMID1, EPHA2, ERCC1, ERGIC1, ETS1, EXOC3, FADS3, FBH1, FHIP2A, FOXJ2, FOXL2, FOXN3, FOXO3, FOXRED1, FTSJ1, FXYD3, GEMIN5, GNRH2, GPR157, GPR162, GRK5, HBA2, HDAC10, HECW2, HSPB2, IFT172, IGSF8, ING2, IQSEC2, IRF9, IRX3, ISM2, IWS1, JARID2, KCNMB1, KCNN4, KDELR2, KHNYN, KIAA0513, KIAA2013, KLHDC3, KRT20, KRT3, LAMB1, LGALS9, LHX1, LIMK2, LOXL3, LRRC32, LTBP3, LUZP1, MAGEF1, MAPKAPK5, MCTP2, MEIS3, MEOX2, MINK1, MLLT6, MMS19, MN1, MOV10, MRPL4, MRPL45, MRPS10, MRPS12, MRPS2, MRPS5, MRTFB, MSRB3, MT-CO3, MUS81, NAB2, NEMF, NET1, NIPAL3, NKG7, NRBF2, NUP62, OAS1, OPALIN, OTUB1, P3H1, P3H3, PBX1, PDZD7, PEX26, PGAP6, PHC2, PHF1, PHLDA3, PITRM1, PLAGL1, PLEC, PLEKHA4, PLEKHG4, PMM2, PNPLA6, POLDIP3, POP4, PRMT2, PSKH1, PTGER4, PTOV1, PYCR2, QTMAN, RAB14, RARRES2, RASSF1, RB1, RBP4, RER1, RHBDD1, RNASEH1, RNF123, RNF135, RNF145, RNF19A, SCAMP2, SCAMP3, SEC62, SECTM1, SLIT3, SLURP1, SMARCC2, SMARCD2, SMYD2, SNX21, SORBS3, SOX18, SRP19, SRPK1, STK10, STX12, STX18, SUGP1, TBL2, TBPL1, TCEA3, TCFL5, TECR, TEX14, TGM2, TIMM10, TMEM129, TMEM140, TMEM175, TMEM181, TPST2, TRAF4, TRIM38, TRIM47, TRIM6, TRIP13, TRPT1, TSPO2, TTC7A, UBOX5, UBQLN3, UCN3, UGGT2, USP5, VAMP2, VARS2, VPS16, WDR17, XYLT2, YPEL3, ZBED3, ZBTB33, ZCCHC14, ZHX2, ZNF133, ZNF593, ZNF598, ZRANB1
Column: pone.0085784.s002.xlsx-Sheet1-Gene_Symbol
Caption: **Table S2**  Full lists of the differentially expressed genes between OA vs. NT samples. The symbol name, D score and the expression fold change were provided.(XLSX)  Click here for additional data file

Paper: PMC3925090
